Gene lists read by software from the paper's tables and supplementary files (Rummagene). Names were converted to human gene symbols, whatever the organism studied; row order is not kept.

Genes (19): PTEN MYC APC ATM TP53 MDM2 MCC MLH1 BBC3 LIMS1 KRAS MGMT TMEM97 NUP88 MSH6 MSH2 CDKN1A BRAF PMS2
Column: 12920_2021_1051_MOESM1_ESM.docx-1-Gene_name
Caption: archive. The clinical and histopathological information of 256 patients is shown in Additional file **1**  Additional file 1. Tables for the additional informations and analysis

Genes (12): ATM MCC APC TP53 MGMT MDM2 MLH1 BRAF MSH2 TMEM97 KRAS PMS2
Column: 12920_2021_1051_MOESM1_ESM.docx-2-Genes; 12920_2021_1051_MOESM1_ESM.docx-3-Genes
Caption: archive. The clinical and histopathological information of 256 patients is shown in Additional file **1**  Additional file 1. Tables for the additional informations and analysis

Paper: PMC8466986
